Paper: PMC7531359
Gene lists read by software from the paper's tables and supplementary files (Rummagene). Names were converted to human gene symbols, whatever the organism studied; row order is not kept.

Column: peerj-08-9944-s003.docx-0-Gene1
Caption: Cox, 35 GRGPs had prognostic values for the patients with HCC (P < 0.05, **Table S2**)  Results of Univariate Cox about GRGPs based on TCGA-HCC data  Click here for additional data file
Genes (30): AKR1A1, ALDH7A1, ALDH9A1, CHPF, CHST1, COG2, CYB5A, ENO1, GALK1, GOT2, GPC1, GUSB, HMMR, IDH1, IDUA, IER3, IL13RA1, KIF2A, LDHA, ME2, MERTK, MET, MPI, PC, PDK3, PFKP, PLOD2, PRPS1, SDC2, SLC37A4

Column: peerj-08-9944-s003.docx-0-Gene2
Caption: Cox, 35 GRGPs had prognostic values for the patients with HCC (P < 0.05, **Table S2**)  Results of Univariate Cox about GRGPs based on TCGA-HCC data  Click here for additional data file
Genes (15): ALDH7A1, G6PD, GNPDA1, GOT2, GPC1, GYS2, IER3, IGFBP3, LDHA, ME2, PFKFB1, PFKP, PLOD2, SLC37A4, SOD1
